Paper: PMC10822087
Gene lists read by software from the paper's tables and supplementary files (Rummagene). Names were converted to human gene symbols, whatever the organism studied; row order is not kept.

Column: sj-docx-1-tam-10.1177_17588359231225046.docx-1-Targeted_protein
Genes (5): CD24 CD274 CD47 CD8A EGFR
